Paper: PMC12836574
Source: Rummagene, which extracts columns of genes from supplementary tables. Genes are given as human symbols even where the study used another organism, and not in the table's order.

Column: mmc1.pdf-0-ABCB1
Genes (47): BCL2L2, ARID1A, AURKB, AVPR2, ADA, ATP1A3, AFP, ARFRP1, BBC3, ABCC1, ATRX, BCL2, AKT3, ARAF, AKT2, ACVRL1, ATR, ALK, APC, ABCC2, AR, ARID2, ASXL1, BCL2A1, ALOX12, ACP3, ADAM15, AURKA, BCL6, ABL1, BARD1, BAP1, BAD, ANGPT1, BCOR, ABCC6, ABCG2, ALOX12B, ATM, BCL2L1, ABL2, AKT1, AXL, ANGPT2, ACE, AURKC, ATP7A

Column: mmc1.pdf-0-BCORL1
Genes (47): CD19, CARD11, CD37, BRAF, CD38, BIRC5, CALCA, CBR3, CASP8, BRCA2, BGLAP, CALM1, CD22, CCND2, BTK, CCNE1, CA9, CALM3, CCNG1, CCR4, CBFB, CD4, CCND1, CCND3, BMP10, BRIP1, CASP7, CD248, BRCA1, CD151, BUB1, BCR, CASP3, CALCR, CD44, CCL3, CCR5, CALM2, BLM, CBL, CD109, CD40, BIRC3, BIRC2, CD274, CASP9, BMI1

Column: mmc1.pdf-0-CD52
Genes (45): CSF1R, CTNNA1, CENPE, CDK8, CDKN1B, CD79A, CTSG, CDKN2C, CLU, CD70, CDKN2D, CDH1, CIAPIN1, CXCR2, CXCL12, CDC7, CLDN18, CDK12, CSF2, CHEK1, CTNNB1, CEBPA, CRKL, CD74, CDA, CDK9, CDH2, CDK1, CDH5, CDK2, CDKN2A, CXCR1, CTLA4, CTCF, CDKN2B, CDK6, CREBBP, CRLF2, CDH20, CDC73, CHEK2, CDK4, CD79B, CDK7, CIC

Column: mmc1.pdf-0-CYBA
Genes (47): ERCC2, EPCAM, CYP17A1, DHFR, CYP19A1, EPHA7, EPHB1, DNMT3A, DCT, DOT1L, CYP1B1, ERBB4, EPHA5, DDR2, E2F1, ENG, EPHA3, DDX5, CYP2C8, ERBB2, DLL4, EML4, EIF4EBP1, EGFR, DIABLO, ERCC5, DAXX, CYP2C9, DKK1, CYP11B2, CYP4B1, CYP11B1, EDNRB, EPHA6, DPYD, EP300, EPHB6, ERBB3, EPHB4, CYP3A4, EDNRA, EEF2, DPP4, EMSY, EGFL7, CYP2C19, CYP2D6

Column: mmc1.pdf-0-ERG
Genes (47): FYN, FANCF, ESR1, EWSR1, FASLG, FZD1, FGF4, F3, ETV4, ESR2, FBXW7, F13B, FLT1, FGF23, ETV5, FANCG, ETV1, FGF19, FOLH1, FGFR2, FGFR3, FANCL, FANCD2, F2, FGF1, EZH2, ETV6, FGFR4, AMER1, F5, FLT3, FOXL2, FGF10, FANCE, FAS, TENT5C, FANCA, FOXP4, FOLR1, FLT4, FLT3LG, FANCC, FGF2, FGF6, FGF14, FGFR1, FGF3

Column: mmc1.pdf-0-FZD10
Genes (43): GNA11, GNA13, GPC3, HRH2, GSTP1, HGF, GSTO1, G6PD, HSP90B1, HRAS, GSTO2, HIF1A, GUSB, GNAS, HFE, FZD8, GRM3, HDAC11, GLP2R, GATA1, HDAC6, HDAC1, HPSE, GNRHR, FZD5, GATA3, HOXA3, HBEGF, GID4, GNAQ, GRIN3B, GSK3B, HBB, GGH, GUCY1A2, FZD2, HDAC2, GATA4, GDF2, FZD7, ADGRA2, GATA2, GRIN2A

Column: mmc1.pdf-1-HSPA5
Genes (49): IFNL1, ITGAV, IRS2, IGF1R, ITGA1, IL21R, ITGAM, IL4, KDM5C, IFNA2, INHBA, IL2RA, IRF4, JUN, JAK3, ITPA, IL4R, KEAP1, IDH1, IFNG, ITGB5, IL13, KLF4, IL11RA, IKZF1, KIT, JAK1, IL7R, KIR2DL1, ITGB6, ITK, IL1A, IDH2, IKBKE, IL13RA2, IL2, IFNB1, KDM5A, KDR, JAK2, ITGB2, ITGA5, IL25, INSR, KDM6A, KIF11, ITGB3, IGF2R, ITGB1

Column: mmc1.pdf-1-KLHL6
Genes (48): KLK2, MEN1, LGALS1, LRP1B, MS4A1, MLH1, LTA, MEFV, MMP2, MAGEA1, KRAS, MCL1, MED12, MRE11, MSTN, MDM4, MAP2K1, MEF2B, MSH2, MITF, KLK3, MED1, LPA, LTK, LYN, LRP2, MTHFR, MSH6, MDM2, LRP6, MSH3, MAPK1, MET, LOXL2, MPL, LHCGR, MAP2K2, MAP3K1, LAG3, LTF, MAPK3, MST1R, MGMT, MAGEA4, MTF1, MTOR, MAP2K4, KMT2A

Column: mmc1.pdf-1-MTR
Genes (47): PAK3, NR4A1, NOTCH3, PAX5, NFKBIA, NUCLEOLIN, NOTCH2, MYCN, MYD88, NQO1, NKX2-1, NFKB1, NF2, PALB2, OPRD1, NAE1, PARP1, PARP2, PDGFRB, P2RX7, NUP93, NOD2, NTRK2, KAT6A, NAMPT, MYC, NOTCH1, NF1, PDGFRA, PBRM1, NTRK3, NTRK1, PDGFB, PARP8, NAT2, PDK1, PDCD1, NFE2L2, NCF2, NPM1, MUTYH, PDPK1, NGF, NRAS, MYH11, NRP2, MYCL

Column: mmc1.pdf-1-PGF
Genes (46): PRKCB, PLA2G10, PLA2G12A, POLD1, PPARG, PLA2G1B, PIM1, PNP, PIK3CA, PLK1, PTEN, PPARA, PMP22, PRDM1, PRKDC, PLA2G2F, PIK3CG, PLAU, PSMB8, PLA2G3, PTGS2, PHLPP2, PRLR, POLE, PIK3R1, PLK4, PLA2G2E, PLCG1, PLA2G6, PRAME, PIK3CB, PLA2G2D, PIK3CD, PGR, PRKCA, PTH, PSMB5, PRSS1, PTCH2, PLA2G2A, PPP2R1A, PRKAR1A, PIK3R2, PTCH1, PLA2G5, PPARD

Column: mmc1.pdf-1-PTK2B
Genes (47): RRM2, SLC16A1, ROS1, SELL, SLC7A11, SERPINE1, PTPN11, RET, RICTOR, SMO, RPTOR, SOCS1, RAF1, RHEB, S100A9, RPS27A, S1PR1, RUNX3, PTPRD, RUNX1, SMAD2, ROCK2, SLC10A3, SMAD3, SLC5A5, RB1, SMC4, SOD2, SELP, RAD50, PTPRC, SMAD4, SLC29A1, SFTPC, SETD2, SMARCB1, SLCO1B1, SLC6A2, SHH, SERPINA1, SF3B1, RAD51, SLC19A1, RPE65, RARA, RNF43, RAD51D

Column: mmc1.pdf-1-SOX10
Genes (45): TH, TLR5, TGFBR2, TBX22, TNFAIP3, SPG7, TLR8, TET1, TNFRSF14, SRC, TNFRSF8, TNF, SPOP, SSTR4, TNFRSF4, SULT1C4, TEK, STAT3, TACR1, SPP1, TNC, SYK, TLR9, TLR4, TLR7, TLR2, SSTR5, STAT4, TMPRSS2, SUFU, TGFB1, SSTR2, TEC, STAG2, STK11, TET2, TBXT, TERT, SPEN, TGFBR1, TGM2, TLR3, SSTR3, SOX2, SSTR1

Column: mmc1.pdf-2-TNFRSF9
Genes (7): TNKS, TOR1A, TNFSF10, TNFSF13B, TOP1, TOP2A, TNFSF13

Column: mmc1.pdf-2-TP53
Genes (7): TP73, TRPM8, TSHR, TSC1, TSC2, TP63, TPMT

Column: mmc1.pdf-2-TUSC2
Genes (7): UBB, UBA52, TYR, UGT1A1, UGT1A7, TYMS, UBC

Column: mmc1.pdf-2-UMPS
Genes (7): VEGFC, VDR, VHL, VKORC1, VCAM1, USP9X, VEGFB

Column: mmc1.pdf-2-VPS4B
Genes (7): CCN6, XPC, VWF, XIAP, XRCC1, XPO1, WT1

Column: mmc2.xlsx-Gene_Summary_Somatic-Unnamed_7
Genes (152): ROCK2, CDA, TSC2, FOLH1, ERBB4, TLR5, ERBB2, GRIN3B, MMP2, ZNF217, SHH, SPEN, EPHB6, RNF43, TNFRSF4, BRCA2, RB1, GNA11, KIF11, PTPRD, ERG, TRPM8, HFE, SUFU, MED12, FANCA, PRKCA, CYP2C8, DNMT3A, SF3B1, AKT3, PLAU, DOT1L, FANCG, TENT5C, ITGB3, KRAS, SETD2, AR, F13B, MTR, CALCA, KMT2D, NUP93, ATP1A3, MED1, FGF4, F5, ASXL1, TMPRSS2, VWF, RICTOR, IGF2R, CIC, KDM6A, TEK, EPHA3, MSH3, ABCC6, ITGB2, TET1, EPHA5, PARP8, POLE, RPTOR, CYP2D6, KIT, TNFRSF10B, WT1, PIK3CG, ALK, PTK2B, MST1R, KLF4, NKX2-1, TSHR, ABCB1, GRIN2A, IKZF1, CALCR, TP53, CDKN2A, IFNB1, GNAS, TNKS, NOTCH2, RUNX1, KEAP1, EPHB1, PARP1, RAD51, BCL6, STAG2, PDCD1, SELL, BCR, FGFR1, STK11, RUNX3, CYP19A1, GRM3, ADGRA2, HSP90AA1, BCOR, CTNNB1, EPCAM, ABL2, KDM5A, UGT1A7, NAMPT, KDM5C, CDC7, CD248, FGFR4, NOTCH1, ATR, SMARCA4, BIRC5, MPL, MCL1, CTNNA1, CHEK2, FANCF, ATM, MAP3K1, BLM, ERBB3, ARID1A, ZNF703, KDR, TERT, DPYD, CYP2C19, SERPINA1, FGF3, APC, TOP2A, TNC, F2, XPC, SLC19A1, NTRK1, GNAQ, SMAD4, FBXW7, CENPE, TGFBR2, SSTR5, PLA2G2F, ADAM15, NAE1, LRP1B

Column: mmc2.xlsx-Gene_Summary_Germline-Unnamed_7
Genes (144): ITGB5, POLD1, CDA, PDGFRB, SOD2, INSR, INHBA, ABL2, CBL, FANCF, PRKAR1A, ITGAM, IDH2, GRIN2A, PIK3CD, TNFRSF10B, MET, FGF10, HPSE, PPP2R1A, ABCC1, NOTCH3, RICTOR, RET, DOT1L, ARID2, FYN, FZD1, CYP2C8, PHLPP2, ALK, LRP1B, EPHA6, DDX5, CIC, BCORL1, E2F1, NOTCH2, PLA2G2A, CARD11, CD109, XPC, NFKB1, FLT4, FZD8, ATP1A3, FGFR1, GNRHR, EML4, MYH11, MDM4, BRCA2, TP53, POLE, MTHFR, ERCC2, PLA2G2E, ITGA1, ITGB2, TPMT, RARA, CYP2D6, NCF2, TLR3, CHEK2, IRF4, GSTP1, VWF, BIRC3, MED1, BRCA1, SSTR5, PARP1, CENPE, SPEN, MTR, FANCA, CYP19A1, IL7R, FLT3, KMT2D, SLC6A2, CXCR2, PTCH2, LTF, ASXL1, ZNF217, ABCG2, ERBB3, NTRK1, BLM, EDNRB, PGR, KDR, LYN, HDAC6, TYMS, ATM, DPYD, NQO1, CALCA, ABCC2, ERCC5, MSH2, TMPRSS2, TLR5, FZD2, F5, MSH6, CCN6, IGF1R, ABL1, SELP, ITPA, TNC, FGFR4, ERBB4, ACP3, TSC2, PDCD1LG2, MMP2, G6PD, EPHB4, UMPS, ERBB2, APC, ALOX12, CYP2C9, EGFL7, VHL, MGMT, LRP2, JAK3, SLCO1B1, TOR1A, SMARCA4, MAPK3, CYP3A4, BCR, PTGS2, ARID1A, PRAME, ESR2, CYP4B1
